Paper: PMC3797806
Source: Rummagene, which extracts columns of genes from supplementary tables. Genes are given as human symbols even where the study used another organism, and not in the table's order.

Column: pone.0077492.s002.doc-0-Associated_Gene
Caption: 0.001 and “developmental process ” (P < 0.001). The selected lncRNAs are listed in **Table S2**  LncRNAs implicated in heart development. (DOC)  Click here for additional data file
Genes (24): SMAD1, MACROH2A1, DUSP6, MCF2L2, RASA4, MED19, PAX2, HOXA5, NRP1, GPR150, MAPK3, ZNF282, HOXC4, ATP1A1, PAX8, HOXC11, FGF10, WT1, SYK, HOXA13, GJB5, ZNF7, ABLIM3, ZSWIM8
